Source: Rummagene, which extracts columns of genes from supplementary tables. Genes are given as human symbols even where the study used another organism, and not in the table's order.

Genes (5): MMP2, IL6, MMP9, RPS26, CCL2
Column: 1742-2094-9-36.nxml--Genes
Caption: (Applied Biosystems). The real time PCR amplification mixture (20 μl) contained 2 μl of **1**NOV/ccn3CCL2IL-6IL-1βTNF-αSubstance P (SP)MMP-2MMP-9S26

Paper: PMC3332238
